Paper: PMC7434597
Gene lists read by software from the paper's tables and supplementary files (Rummagene). Names were converted to human gene symbols, whatever the organism studied; row order is not kept.

Column: MGG3-8-e1304-s002.xlsx-Hoja1-Unnamed_1
Caption: in splicing according to Human Splicing Finder predictions, six potential candidate variants detected (Table **S1**)  Table S1  Click here for additional data file
Genes (6): ALG12, ALG6, DPAGT1, DPM1, DPM2, MPDU1
